Paper: PMC13756187
Source: Rummagene, which extracts columns of genes from supplementary tables. Genes are given as human symbols even where the study used another organism, and not in the table's order.

Column: mmc1.xlsx-Curated_gene_panels-Gene
Genes (162): PDGFRB, OLFM4, ATP5F1A, EZH2, TFF3, HDAC3, NOTCH1, COL4A2, SI, ENO1, CLCA1, COL1A2, IDH2, FCGBP, FABP1, LUM, FASN, MMP9, CLDN1, TWIST1, AGR2, GCG, ZG16, TJP2, ACTA2, ALPI, MDH2, GSTA1, KAT2A, UQCRHL, HSPG2, REG3A, HDAC1, MDH1, DOT1L, HDAC2, NDUFA6, ITGAM, VIM, CDH1, GSTP1, COL3A1, ATOH1, ACLY, ACACA, RNF43, TIMP1, HMGCR, NEUROD1, MMP14, PTPRC, LAMB1, ABCB1, LGR5, COX7C, HK2, COL4A1, COL5A1, SOX9, SIRT1, CS, ZEB2, FH, SUV39H1, GSTM1, ACO2, APOB, SCD, CLDN7, MMP7, COL1A1, CD14, CHGB, ALDOA, KMT2A, CDX2, F11R, LAMC1, ELOVL6, KAT2B, GAPDH, SREBF1, PYY, DCN, ABCC2, ABCG2, SMOC2, SLC2A1, SNAI1, CYP2C9, HES1, NEUROG3, MMP2, OGDH, TJP1, DLL4, PGK1, DNMT3A, MS4A1, VIL1, ZEB1, CHGA, CLDN3, CD19, CYP3A4, FAP, ASCL2, CD8A, CD3D, FABP2, CDX1, DLL1, PKM, SPDEF, NDUFS1, CREBBP, PDGFRA, SDHA, MUC2, LYZ, ALDH1A1, FN1, DNMT3B, SCT, NID1, JAG2, LAMA1, CD68, HES5, TPH1, AXIN2, UGT1A1, MMP1, TIMP2, PFKL, SUCLG1, COX5A, ANPEP, CLDN4, GATA4, DEFA6, SNAI2, PLA2G2A, JAG1, CDH2, APOA1, OCLN, SLC2A2, NOTCH2, KRT20, UQCRC1, THY1, EPHB2, EP300, GATA6, LDHA, APOA4, SETD2, HNF4A, KLF5, DNMT1, DEFA5
